Paper: PMC9169345
Source: Rummagene, which extracts columns of genes from supplementary tables. Genes are given as human symbols even where the study used another organism, and not in the table's order.

Column: 13023_2022_2349_MOESM6_ESM.xlsx-Sheet1-Gene
Caption: Based on the criteria as described in the methods, we identified a total of **6**  Additional file 6. Unknown potential iron metabolism–related genes identified with mutations in at least two of the nine cases by NGWES
Genes (114): ACRBP, ACSM2B, ACSM4, AHNAK2, AMH, ANKHD1, ARFGAP2, ASCC3, BSX, C12orf43, CABS1, CAGE1, CALHM2, CARMIL2, CASZ1, CCDC169, CCDC177, CCDC185, CDAN1, COL6A5, CTAGE4, CYP24A1, CYTIP, DEFB132, DMXL2, DNAJB7, DNM2, DRAXIN, DRC8, DUSP18, ERVV-1, EXOG, FCGBP, FSIP2, GALNT9, GAPDHS, GDPD3, GOLGA4, GOLGA8J, GOLGA8M, GOLGA8N, GRIPAP1, GSC2, GZF1, HELZ, HLA-DRB5, HPR, IMP3, IQGAP2, IRAG1, KIF16B, KLC3, L3MBTL2, LGALS3BP, LMTK2, MAMLD1, MAP2K3, MAP9, MRGPRX1, MRRF, MTMR3, MUC5B, NANOS2, NCAN, NME4, NR4A3, OBSCN, OR2T3, OR2V1, OR4A15, OR4C6, OR4Q3, OR8G1, PCDH15, PCDHB2, PDE4DIP, PDK2, PJA2, PLIN2, POLH, PRELP, RFPL4AL1, RNF34, RUBCNL, SALL1, SFI1, SLC27A3, SLC34A3, SLC35F4, SLC44A3, SMDT1, SORBS2, SPATA31C1, SPC24, ST18, SULT1A2, TACC3, TCF20, TFAP2E, TMED1, TMEM181, TNFAIP2, TRIM36, TRIML1, TRPM6, TTC28, TULP2, TYROBP, WDR4, YRDC, ZNF579, ZNF787, ZNFX1, ZSWIM1

Column: 13023_2022_Article_2349.nxml--Unnamed_0
Caption: primary iron overload, in which mutations in known HH-related genes (HFE, HJV, HAMP, TFR2, SLC40A**1**)  Clinical Characteristics of discovery cohort with primary iron overloadD1D2D3D4D5D6D7D8D9
Genes (6): ACKR2, CENPX, DIO2, DIO3, MAB21L3, UBA7

Column: 13023_2022_2349_MOESM4_ESM.docx-0-Unnamed_0
Caption: 61 genes associated with iron metabolism pathway (Additional file 3: Table S3, Additional file **4**)  Additional file 4. Mutations identified in known iron metabolism–related genes or genes associated with iron metabolism pathway by NGWES
Genes (38): ABCG2, ACO2, ADAMTS7, ALAD, ARK2C, ARSB, BMPR1B, BTBD9, BTN1A1, CARMIL1, CCND1, CPOX, CTDSPL2, CYP1A1, FBN1, FN1, GATA6, GDF7, HEPH, HEYL, IREB2, LPA, LRP4, MEGF8, NAT2, NDUFV1, NOTCH1, NUBPL, POLE, REV3L, RTEL1, RUNX2, SKOR1, SLC22A17, SOSTDC1, USP9X, VSIR, WDR75

Column: 13023_2022_2349_MOESM5_ESM.xlsx-筛选后的基因位点-Gene_Symbol
Caption: genes, such as UBE2O p.K689R, PCSK7 p.R711W (Fig. 1A, B, Table 2, Additional file **5**)  Additional file 5. Table S4. Missense variants in genes associated with iron metabolism pathway identified in patients with primary iron overload by NGWES
Genes (61): ABCG2, ACO2, ADAMTS7, ALAD, APBB1, ARK2C, ARSB, BMP5, BMP6, BMPR1B, BTBD9, BTN1A1, CARMIL1, CCND1, CPOX, CTDSPL2, CYBRD1, CYP1A1, DDX11, ERFE, FBN1, FBXL5, FN1, FXN, GATA6, GDF7, GPC3, HEPH, HEYL, HTRA1, IREB2, KCP, LPA, LRP4, MEGF8, NAT2, NDUFS1, NDUFS8, NDUFV1, NOTCH1, NUBP2, NUBPL, PAWR, PCSK7, PDX1, POLE, REV3L, RTEL1, RUNX2, SKOR1, SLC11A2, SLC22A17, SMURF2, SOSTDC1, TF, TMPRSS6, TYW1, UBE2O, USP9X, VSIR, WDR75
